Paper: PMC8149417
Source: Rummagene, which extracts columns of genes from supplementary tables. Genes are given as human symbols even where the study used another organism, and not in the table's order.

Column: 41420_2021_446_MOESM3_ESM.docx-0-Probe_Name
Caption: Upregulated and downregulated genes in K562-FLT3ITD/WT cells compared with those in parent K562-FLT3WT/WT cells
Genes (63): AEBP1, AKAP11, ANXA3, AQP3, ARCN1, ASCL2, ASIC1, BCAS1, CARD14, CARD9, CDCP1, CHRD, CIBAR1, CIMAP1D, COL15A1, CRYAB, CTAG1A, CYGB, DIAPH3, DNMT3A, EFEMP1, FEZ1, FKBP10, GASK1B, H4C11, H4C12, H4C15, H4C6, H4C9, HCLS1, HOXD13, IGF1, IMMT, ISX, KRTAP3-3, LINGO1, LPL, LY6K, NAMPT, PAGE1, PAGE2B, PASD1, PBX1, PPM1K, PPP1R27, PTP4A3, RCOR2, RELN, RPL28, S100A6, SCG3, SELENOP, SIMC1, SMARCD3, SMC1A, SRRT, TNFSF13B, TUBA3C, TUBA3D, VCX2, VCY, WDR3, ZBED1

Column: 41420_2021_446_MOESM3_ESM.docx-0-Gene_symbol
Caption: Upregulated and downregulated genes in K562-FLT3ITD/WT cells compared with those in parent K562-FLT3WT/WT cells
Genes (70): AEBP1, AKAP11, ANXA3, AQP3, ARCN1, ASCL2, ASIC1, BCAS1, BTG2, CARD14, CARD9, CD52, CDCP1, CHRD, CIBAR1, CIMAP1D, COL15A1, CRYAB, CTAG1A, CYGB, DIAPH3, DNMT3A, EFEMP1, EPHB6, FEZ1, FKBP10, GASK1B, GRK3, H4C11, H4C12, H4C15, H4C6, H4C9, HCLS1, HOXD13, ID2, IGF1, IMMT, ISX, KRTAP3-3, LINGO1, LPL, LY6K, NAMPT, OSBPL6, PAGE1, PAGE2B, PASD1, PBX1, PPM1K, PPP1R27, PTP4A3, RCOR2, RELN, RPL28, S100A6, SCG3, SELENOP, SIMC1, SLC6A9, SMARCD3, SMC1A, SRRT, TNFSF13B, TUBA3C, TUBA3D, VCX2, VCY, WDR3, ZBED1

Column: 41420_2021_446_MOESM1_ESM.docx-0-Genes
Caption: #1 and #2, and one isolate homozygous for the FLT3-ITD allele (K562–FLT3ITD/ITD) (Supplemental Figs. **S1b**)  Primer sets used for qRT-PCR analyses
Genes (5): BTG2, CD52, FEZ1, GAPDH, ISX
